Paper: PMC10942529
Gene lists read by software from the paper's tables and supplementary files (Rummagene). Names were converted to human gene symbols, whatever the organism studied; row order is not kept.

Column: nihpp-2024.03.02.24303632v1.nxml-Table_2-Gene_Name
Genes (10): HTT DNAH10 MYLK MACF1 SVIL PML USH1C HERC1 NLRP13 TBXAS1

Column: nihpp-2024.03.02.24303632v1.nxml-Table_3-Gene_Name
Genes (10): MACF1 HTT USH1C HERC1 DNAH10 PREX2 CUX1 PKHD1 TMCC3 TRAPPC9

Column: media-1.docx-1-Top_Gene
Genes (9): COL2A1 MYH15 MUC5B AR PPFIBP2 P3H3 CACNA2D4 CXCR1 CCDC22

Column: media-1.docx-2-Top_Gene
Genes (8): TAS1R3 LAMC3 GPKOW KCNN3 P2RX5 BAZ2A NEB COL6A2

Column: media-1.docx-3-Gene
Genes (10): OR2W3 ATP23 CPB2 CDK18 ALG1 ZC3H13 XRCC1 TRIM58 CATSPERG ESYT2

Column: media-1.docx-4-Gene
Genes (9): XYLT2 LONRF2 POGLUT2 CCDC13 METRNL UPK1A KMT2B EME1 SLF2
